Paper: PMC4153944
Gene lists read by software from the paper's tables and supplementary files (Rummagene). Names were converted to human gene symbols, whatever the organism studied; row order is not kept.

Column: 12864_2014_6393_MOESM1_ESM.xlsx-Table_S4-Unnamed_11
Caption: with infant formula for four days following the rearing and feeding protocol specified previously [**1**]  Additional file 1: This file contains Table S1-S8. (XLSX 1 MB)
Genes (1490): SLC75A1 TM4SF5 CORO1B VPS9D1 PFKM TPP2 MYO18A NISCH SLC2A8 PLEKHM1 FNBP1 KLHL30 CTIF PKN3 WDR38 TMEM129 SLC67A1 BIN1 THRB ARHGDIB PTTG1IP PDPR NBL1 ENG NDUFS5 GTF3C1 RANBP1 SHH FOXK1 TBC1D4 ITPKA POLK SYMPK LIMCH1 ZBTB49 PPP2R5C RBM33 MICALL2 BOK GRK2 TAF1C ANKRD13B CDK3 PFKFB3 CIMIP2A C8orf58 ACVR2B KDM8 FAM117A LGR6 MDH2 ESRRA TMC5 PSMG3 MARCHF10 NFASC PMEPA1 C19orf18 DTD1 CFL1 STX1B RTL1 PTPN21 DECR2 B4GALNT2 AGAP9 GNPDA1 ITGA3 CAPN11 MN1 SLC4A1 ADAMTS8 MLXIPL PAEP B3GNT8 OVOL1 TRIO UNKL KRT28 FAM3B CCM2 RCCD1 DPYSL4 SALL1 EPS8L2 NGB KCNS1 ITPKC GRHPR TRIM66 LGI4 PIK3R5 CHID1 MACROH2A1 TASOR2 PHRF1 MBD3 ATG16L1 AGPAT4 ARHGAP27 CCNY PCDH1 CRYL1 DRC8 THBD MYH9 MIIP PCYOX1L DDC DYSF AFDN PACS1 TWIST2 MBNL2 WWOX MAMDC4 ADCY1 P4HA3 BTBD9 PER1 EMC10 CAMKK2 FUBP3 KBTBD11 F7 FOXRED2 KHDRBS3 CAMSAP1 RBM47 LINGO4 TUBGCP6 SLC68A1 UBTF STARD13 LRRC8C ABCG1 SLX4 PRDM1 OTOA MMP9 PPP1R26 CHRM1 GUSB CLCA1 REST PITPNM1 ATXN7L1 MEAK7 LENEP PLEKHA6 ZFHX3 GATA5 SCRN1 LTB4R CTNND2 FAM222A HDLBP ANKRD16 JARID2 ACVR1B MARCHF3 CNN3 ADARB1 DBH IL17D TTBK1 TMEM255B CDC25B NAP1L4 RGL1 IFT140 ERG FBLN1 KRT14 KYAT1 DGKD COL7A1 PGAP3 FLYWCH2 CNN2 PICK1 CHMP6 FAM20A TMEM86B CYTL1 HES4 GALK1 SH3BP2 PCNX3 SH3TC2 PNPO DLEC1 CST8 NAV2 ENTPD8 MCM3AP MARCHF1 THAP3 NUP210 KCNT1 ENDOV NARF PRKCZ NEK8 MNX1 MPHOSPH8 MAN2B1 LCMT1 MAP7D1 PRR5L CHLSN FIBP PARP12 MTUS2 BEST4 SGSM3 PRDM11 AP2A2 KCNA5 INTS1 PEX6 RAB37 SNX30 LOXL1 SPDEF TSPAN18 SYBU FA2H WIPF1 KCNB1 MVB12B GPATCH2 APOB ST3GAL5 COLEC11 GAS7 GTF3C4 CCDC57 MAP4K2 LRRC8A PMVK FSTL4 HOXD4 SMTN ZNF250 MED27 PIGL HAL ZFTRAF1 DDAH1 SERPINA3 DNMT3L PIK3CD ABCB8 SCO2 ABLIM3 LMNTD2 NUDT14 SCAF8 IRF7 TNNT2 SLC2A7 LRPAP1 NOSIP ANXA13 CD58 PLXND1 CPNE5 CBX2 ASIC3 MAD1L1 NIBAN2 CRISPLD2 KIAA1549L KCTD17 IQSEC3 UBQLNL TRMU ARRB1 ELOVL2 MLLT1 UBR3 SIK2 FHDC1 SLC2A6 EZR KCNC4 TCOF1 FGF8 STRA8 TTC19 TUBGCP3 MIGA2 NDOR1 NR3C1 ABTB2 EZH2 EFCAB6 COQ8A SUMO3 ZFAND2A NDUFA10 AGMAT COX19 RIN3 TSPAN9 ABCA4 TUB LRRC4B PRSS33 CIMAP2 CFAP57 PLEKHH3 FASN ATXN7L2 PLD3 TONSL GFRA1 PTPN7 DNHD1 CLDN4 AKNA BCAR1 GATD1 EFEMP2 SLC37A1 ADAMTSL2 CYP2W1 NTN3 TIE1 TECPR2 YARS1 TCERG1L CCR7 CARD14 ELK3 USH2A AMN SNRPA SNPH TGM5 TBC1D14 GRK4 GLI3 CCN2 DPEP1 NTMT2 TAS1R3 KSR1 ESPL1 EDF1 TEX12 COL5A1 SCUBE2 PHC2 IFFO1 LMO4 MRPL21 MPG TMEM204 SCN5A NAT10 SMYD3 GAS6 TACC3 FAAH TSPOAP1 PPP1R12B AGRN MED15 ATG9A AAAS LRP5 ARHGAP23 NSD2 TAMALIN INSIG1 EEIG1 OTOS MYBBP1A POLA2 HOXA2 PCID2 ZNF786 CSNK2A2 KCNH6 GTF2IRD1 PPP2R1A RGS12 TAF3 DNAJA4 PPP2R2C SPECC1L POLN TSPO PROB1 CADM1 ZFP30 ZSWIM9 RHBDF2 AMZ1 CELSR3 NFATC2 APC2 ADD1 CACNA1I AIRE VIL1 GRK5 DNAAF3 CDYL CYSTM1 LZTS1 EARS2 TPCN2 NFKBIB NHERF2 CTSZ HINFP ARHGEF11 PKMYT1 AFF1 SLC5A2 FSCN2 FAM50B VAPB BRAT1 PLA2G6 MEST CYGB TUBB1 CALN1 TEX29 SCARA5 WDFY4 B3GNT3 NOXO1 RAB20 CACNA1S UBASH3A DPP6 OTUB1 CTNNA1 WNT3A CLCA2 FBRSL1 FUOM GLIS1 NOS2 ANTXRL PCOLCE COL8A2 ADAM15 NCOR2 WDR90 TUBG1 GTF3C5 KCNAB3 SOX7 URGCP VSTM4 BAHCC1 ITSN2 NPRL3 NCF1 C22orf31 POC1B TRIM26 RAB11FIP3 KIAA0513 LZTR1 RNF32 CLIP2 C1QTNF12 ATXN10 DCUN1D2 CLPTM1 CTRB2 IL4I1 DBNL SLC5A9 TGFB2 FXYD2 MMEL1 CAPZB TPRA1 SART1 FGF17 ZMIZ1 EIF3D GSE1 MYH13 PLEKHA4 DLEU7 RIN1 CSNK1E SBK1 HIPK4 ATP6V0D1 NEU1 DMKN ACOT7 MED26 RNF6 E4F1 CCND2 CXCL17 HMGXB3 SYT1 GNAS ATXN1 DNMT3A LRP3 STAB1 RPS6KA2 IL17REL SFI1 PRR35 DEAF1 PRKD2 MAP4K4 CYBC1 DST MTOR ARHGAP45 FFAR1 CARMIL3 TECPR1 CLSTN3 PHF1 ANO1 SYDE2 LCN10 CUL4A MAB21L2 ZNF516 PFKL ABL1 PKP3 ANKRD11 FBP2 IL21R MIPEP CHTF18 NIN CLCF1 ETFB TOP1MT CDX1 GALNS PIDD1 SLC9A8 BTBD17 GARIN5A KIF25 TCP11L1 LRCH1 EBF3 C7 JAG2 TRRAP IRF2BPL LMTK1 PLEKHH1 SYNE3 FBXO41 RAB11FIP4 HIP1R TM7SF2 PAN3 SMAP2 ADA ADGRL1 DEF8 KLF7 TAS1R1 MYO16 HSPG2 COL4A2 NPHP4 SLC23A1 C4B ADCY5 TNFRSF12A MR1 CSF1R SYT17 ANK1 ARAP3 TEPSIN ECHDC3 C2CD2 CDH23 SACK1A ZC3H3 TMEM151A SHROOM1 DPF3 TFR2 IGLL5 MDFI SPIRE2 MYOG CD5 PTPRCAP CARS1 LENG9 NR5A2 TBXAS1 KISS1R BRICD5 CFAP46 PRAP1 AIPL1 RAPGEF1 CAPSL PHACTR2 TP73 NNAT AGXT PDGFA CYB5D2 CHST12 CACNB1 IL9R KCNN4 LRRC8E DDX42 GMPPA AP5Z1 PRR5-ARHGAP8 NHSL3 CYB5R3 GYS1 CARS2 EGFL7 PTBP1 TRAF2 VPS41 C1orf167 DHX34 TBC1D16 FERMT3 SHANK2 TEX2 NOL4L SLC7A1 RNF157 FCN2 PCSK9 RPS3 SMG6 CYTH2 JPH3 TMPRSS6 SLC38A10 VPS13D CACNB2 HAS1 FAM47E FZD4 ABR BMP7 UBQLN3 WNT7B VPS13B AEBP1 DRC7 OSBPL5 USP43 MAPT CASQ2 NPTXR TCP11 PPP5C HIC1 NAPA HTRA3 ZMYND8 GPAT2 ADCY6 TECTA REEP2 SACK1F ADI1 HDAC5 SELENBP1 TSPEAR WDFY3 FBH1 FHL2 DISP3 RIMBP2 MTX1 PACSIN2 CEP43 CATSPERG ZNF831 MTHFSD PDE2A TSPAN4 PDLIM4 TTC38 MPP2 PYGM SLC22A4 ADAMTS4 MLC1 MGMT NPTX2 DEGS2 ZNF467 LACTBL1 ISG20 NELFCD HDAC4 NUBP1 CDK10 JAKMIP3 PRR5 FGR CEP89 CIITA ITGB5 FASTKD4 RCSD1 SLC29A4 XAB2 DMBT1 RUVBL2 AMBRA1 FBN2 TAF4 BLVRA GRB10 XYLT1 SLC35A4 TSSK3 QTGAL ALG14 ITPKB RDH12 INPP5D SLC35F2 EPHB6 M1AP DBNDD2 RHEB DUSP15 FAM110B MPP3 BICDL2 KRT27 ANKRD54 ENOX1 UNC93A COL27A1 PKP1 SIM2 HTT SLC25A28 CCDC88C RYR1 CES1 GPR146 LSM14B PRKCA DCHS1 CFAP100 ZFYVE28 CDC7 LIG1 CNNM3 ZSCAN5C OSBP2 SLC35B4 ATP6V1C2 PTGDR2 OTOGL COL25A1 PCARE IFNL3 SNRNP48 GMDS TST RELT EHF BAIAP2 GALE ZNF423 TGFBR3 GDPGP1 ADPRS N4BP3 PTK7 BOP1 KIAA1549 CDC123 PPCS PPARA LDLRAD3 WIPI1 ABCC3 CHKA VPS53 MICU2 FBXL5 NUDCD3 SNED1 DHCR7 ZNF274 TCF7L2 ITIH5 ANKMY1 BMPER CSF2RB MSI1 CHMP3 CACNA1G SBF1 SPATA32 TNRC6B TRIB3 GJD4 SLC25A45 BEST1 ALG12 CEBPG ANKRD13D KLF13 NOP14 WASF2 CDH22 ZNF71 LAMTOR4 MIA3 FTCD ERMARD NFIB HIF3A RASGEF1B TLE3 CAMK2A CTPS1 MORC2 BMP6 XPO6 PLEKHN1 VSTM2A ATP1A1 SLC16A3 MAPK8IP1 SLC6A4 VAC14 HLX SUGT1 CFAP74 ABCB9 KIFC3 MLX PTPA RAB40B ITGA5 PDE6A MAST2 COBL RNF216 PLCG1 LHX9 TTC12 SLC4A2 ABCG4 SBSPON EXOC7 SCN4A GADD45B KRT35 PDK4 NUDT5 WDR46 CORO7 ALDH3B2 CASKIN1 HHAT LRP8 STK32C HPX CH25H MAP6 ANKS3 EXD3 HBEGF TP53TG5 TGM1 PDE10A SH3GLB2 STOX2 NOL3 SERPINE3 NRXN2 AIP EXOC3L1 RBBP8NL CAMSAP3 ZNF771 MBOAT7 GATD3 DIAPH1 CUX1 RADIL TRIM29 TRAF5 SLC39A4 ZKSCAN5 SYVN1 SLC6A7 GDPD5 NECTIN2 UQCC2 PTPRS RHPN1 EDN3 CDH15 ACTR1B EPHA1 CFAP410 TNS3 PWWP2B FAM110A RPTOR RFX1 NADSYN1 RIPK4 PPP1R18 KIF1A FAM193A EIPR1 CDK5 SYTL1 ZNF385A IGLON5 AFAP1L1 HSF5 TRARG1 FRMD8 ADAM11 DENND2B SDHC IKZF1 PANK4 SLC25A34 UBR2 SEPTIN3 NSRP1 ANXA11 WFDC1 MOV10L1 SLC45A4 INHA CNGA4 DOCK9 SLC25A29 ADORA3 BAIAP2L1 TDRD6 THEMIS2 HR TMEM8B PLCH2 GFI1B PEX3 ETV3 E2F7 GMPR2 NOXA1 ARAP1 ADCK5 FNDC1 TMCO4 NELFB EHBP1L1 MXD4 UBE2F SAXO5 NRG2 RTN3 TUBA3C SLIT2 CXXC5 CHD6 PXDN F2 ITGB4 ECRG4 MTHFR DOT1L PLEKHM2 TUBGCP2 COL6A2 PHOX2A CCDC183 KLHL3 FBXO31 NUP214 LTBP3 APBA2 FAM13A HERC3 ERC1 EHD1 LARGE2 UBE3C ACLY B3GLCT PDGFRB MYO10 KPNA7 STARD10 SEMA5B PKDREJ PTPRE CRACR2B L3MBTL2 CMIP WNT5A TRIM40 PITPNA ITPK1 KLRG2 GALNT9 PRF1 AKAP12 WNT11 TTLL8 WDR45B TADA2B SDK2 ACTN4 GCK CDC73 ACTG2 TNRC18 ASAP2 CTU1 ANKS6 LAMB3 COL4A1 PARVB UCK1 FCGRT ADGRA2 DNAH2 TRUB2 GRM4 TNS4 ALDH3A2 ZNF541 IL17B LARP4B EPB41L2 RPS6KA4 ANK2 ACAT2 SYCP3 GAK KHK LHPP DPH1 SEMA6C RECQL SULF1 INPP5A TMEM151B HIVEP1 AGAP3 CSNK1D SLFNL1 HNF1A B3GAT1 TRIM10 GNA12 CHST11 RALGPS1 DOP1B MAN2B2 TSC2 GAA SLC19A1 SEMA4C SLIT1 SLC25A39 STRN4 CD33 UBXN10 COASY CLPB ME3 DNAH11 COL10A1 TG TNK2 ALDH3A1 SPATA18 SNRK VAV2 TPO TMEM214 SERPINA1 SPNS2 ATG2A FAM53B ANGPT4 ABLIM1 OGDH CILP2 ABCG5 PCBP4 TYK2 MMRN2 KLHL31 CACNA1D PRKG2 MOGAT2 MACROD1 FANCA ITGB2 SF1 SLX9 KCNQ4 GRIN2B SEMA4D SEC14L1 PHF21B CACNA1A SOX15 PPP1R16B CDC42BPB BCR ZNF394 TRAPPC9 ARHGAP26 SH2B2 PLCD3 THADA PGC CACNG4 CRELD2 MEX3A WDR20 TMIGD2 DENND11 SETD3 SMOC2 ZBTB48 PRDM16 SDK1 SLC9D1 SMPD3 PCDH12 RABL6 ZNF646 TEKT5 TRAF7 CRAT INSRR DAXX PHACTR3 FRY RASA3 TCF7 RAB17 EPM2A KIF26B PWP2 MMP2 ELF3 CECR2 SARDH VANGL1 TDRD9 RASD1 KLHL35 CIBAR2 CABLES2 CYTH1 SLC39A11 UNC45B CD248 SCLY SLC13A4 SACK1G NTNG2 MAP3K14 GRAP2 SLC9A4 PLCG2 TINAGL1 DENND3 EFR3B TBX3 LHFPL2 ASS1 MYL7 ZFYVE21 CCKAR PLXNA2 LAD1 ALKBH4 CLMN SPRY2 BRD3 MROH6 TNXB BCL11B CCDC102A ETV6 DEFB123 GAN ALPK2 UNC5B PDZD2 ABLIM2 PNLDC1 TMEM82 ZDHHC7 GLP2R EPHB4 NTF4 PIGQ IQCE ASB18 SIRAL2 ATP8B3 TRAK1 FHIP1B MAB21L1 OGFOD3 FOXJ1 HSF1 KAT5 BCL6 USP19 PRKCSH SNU13 DHX32 CDHR5 LRRC27 RRBP1 ARSI PSD ZCCHC14 TRPM2 ADCYAP1R1 TMEM201 SUSD6 TULP2 ARHGEF16 PKD1 HOXB1 SYT3 KRTAP3-1 SHQ1 ABTB3 TPP1 NOTCH4 ATP9A FAM187A EPHB2 CCT8L2 PPP6R2 CEP170B PITX2 ANKRD65 SCD5 IMMP1L RAB6B AGPAT2 KIF1C NOS3 CACFD1 KAZN COL6A3 ATP6V1H TXNDC11 CBFA2T3 DIS3L2 SMAD7 TIAM1 NET1 KALRN EMILIN1 FBLN2 ACP6 NOVA2 FST SPN CCN1 CYP27A1 ADGRG1 AGPAT1 SH3PXD2A KRT77 DMRTB1 TGFBI HOXA5 CRAMP1 ZNF787 CLEC16A RREB1 SLC38A12 BAIAP2L2 NXN KIF13B SH3TC1 TIMP2 HOXD3 SPATA13 CCDC61 HEXIM2 SLC27A3 OLFM1 DCDC2C DBNDD1 IGFBP7 ZNF839 PAX5 TRAM2 GTF2B AXIN1 F10 ANGPTL2 ABCC1 TEX19 CSRP1 ADARB2 CDR2L THBS2 TNFRSF19 NR1H2 TFF2 ANKS1A DNMBP PVR PARN RPA1 BAG3 AZGP1 ZNF395 SH3BP5 LTB4R2 TACC2 TRPV2 WRAP73 BCAR3 RNF121 NHERF1 ZBED3 MAPK8IP3 BCAS4 ATP2C2 POMT1 PGA5 LPIN1 CAPN12 DLG4 ACOX3 UMODL1 POLR3E PPARGC1B SPTAN1 SLC25A47 PRKN TMPRSS3 TBC1D22A CHCHD2 AFAP1L2 GLIS2 CACNB3 KNDC1 HTRA1 PRRC2B NT5M WDR4 SLC49A3 KLF17 RASIP1 ZNF606 SYT7 CEP104 IZUMO4 SMURF1 DIPK1B TRIM47 DDX11 C11orf86 PRELP GNG7 SUN1 ITGB1BP1 AFAP1 BHLHA9 MGRN1 GLI2 KLHL29 RABEPK SMARCB1 HIC2 CDH4 NELFA PLK3 MYH7B PLSCR3 CHD7 SLC25A25 PRKAR1B PPP2R1B PCGF3 SEMA3F MCF2L GPR132 TSEN15 PEF1 SLC22A23 GPC1 SEPTIN9 RBM17 LDHD CPED1 SCUBE1 LRRC1 TBCD RHOG RAD9A VASN GCC1 CAPN1 RIMS4 PEPD DAGLA PER2 FAAP100 NR5A1 UBE2D4 MMACHC FLNC SOD3 ZC3H12D ZEB2 WRNIP1 TRAPPC12 SCARB1 ENO1 UNK EXOC2 KCTD5 CYSRT1 GALNT16 MSANTD1 ST18 ACP2 TRIP6 DCST2 ZNF217 LAMTOR1 POU2AF2 TNK1 ZNF536 EYA2 KIF21B TRIOBP GRTP1 CASTOR2 CDC42EP4 POLD1 SPATA25 CHRND PODXL FARS2 CDK8 IGFALS RNF224 LETM1 NLGN2 KLF6 FIBCD1 TESMIN EVPL CASQ1 NCAPH2 GRIK5

Column: 12864_2014_6393_MOESM1_ESM.xlsx-Table_S4-Unnamed_23
Caption: with infant formula for four days following the rearing and feeding protocol specified previously [**1**]  Additional file 1: This file contains Table S1-S8. (XLSX 1 MB)
Genes (1075): PLCG1 REST ERV3-1 HADHA SNED1 LRTM2 OTOP1 PRPH SH2B2 RIPK4 SMG6 MGMT LIMD2 ITGA2B CD93 EPAS1 FZD4 ABCD3 PLEKHG5 ST3GAL1 LNX1 TRABD CCDC57 ADAM33 DEGS2 PRDM1 ZNF276 STIM1 HPS4 SARDH LRRC24 SAXO5 NPRL3 EPS8L2 CDH4 ELF3 LOXL3 TRIM66 SPRY2 GPR37L1 FAM53B PGAM2 LETM1 LHFPL2 ANK2 PCDHB6 CLEC14A ARHGEF16 MOGAT2 ABCG1 CEP89 CRACDL CHST6 DDX42 HOXC5 CLPB NECTIN2 OSBPL5 TLE3 ASB10 WDR4 TNFAIP3 PYGM ZBTB4 CCDC154 LRRC8A OLFM1 ZNF541 GLI2 SLC67A1 MKNK1 ANKS3 SERPINE3 GALE FLNC FZD10 GRAMD1C PDE2A TULP2 ARFGAP3 CREBBP THBS3 TNF SCUBE1 ARHGAP45 C1orf21 DMKN PROM1 PMEPA1 FA2H UNC13D PLA2G2C KAT8 TBC1D30 CARS1 SLC5A10 MELTF UBE2O MTHFD1 UROS WDR70 PTPRE MTOR TTLL1 SLX9 HOXC6 DPF3 CAPN5 OVOL1 TMEM25 FMNL1 AP2A2 PDIA2 TRMU BAIAP2L1 GLIS2 VAV2 TBXAS1 HSF2BP BHLHA9 PEF1 BMP7 DOP1B SF3B2 BRD3 JAKMIP3 CDHR4 PHOX2A SLC10A7 KCNH4 SLC8B1 SCD5 GIT1 TTBK1 SEC14L1 FEN1 SDCBP2 NCOR2 MAP1S FGFR2 ARHGEF2 PEX14 STK36 ADAMTS8 FAM78A RGS8 SHROOM1 CACNA1D AMN BMP6 MIPEP FOXK1 ZNF787 DZIP1 SCUBE2 LACTBL1 AMOTL1 PWWP2B KRT14 PRKAR1B CTSZ GPC1 GRIN2C PEBP4 APOB TAF4 TRAF3 PLXDC1 RFFL BBLN PDGFRB GPR20 TTLL8 GRK5 SPOCK3 EPB41L2 ITGB4 HTT RAB22A DRD2 UBE3C ASAP2 CNTNAP2 SBK1 SEPTIN9 ZBP1 ANK1 CROCC FUT2 MRPL21 ARHGEF10 SLC25A22 KCND3 SH3BP2 CA6 FURIN CTNND1 EEF2K NEK6 PTPA PRDM16 TCF3 PTPRN2 GIMAP1 NDUFA10 BAHCC1 AUTS2 CRAMP1 DNAAF3 GPR132 KDM4B WNK4 ZFTRAF1 TRAF5 DND1 ADGRA2 IQCE MEST ADAMTS15 TUBB1 DAGLA SYCP3 ST6GALNAC2 NLRP6 SOX7 EIPR1 PLEKHF1 TBC1D22A BCAR1 EDF1 HNF1B LRFN3 GGA3 MIMS2 MDH2 POLM TNRC18 STARD10 FXYD2 EYA2 TSPAN4 SFRP2 KNDC1 INTS1 LSM14B CTNND2 THEMIS GUCA1A BMPR1B BST1 KLF4 LRCH1 JPH3 PNPLA2 PARD3 AMZ1 SPAG5 TPCN2 PI4K2B GRK4 COX17 ZNF771 SETD3 PLEKHM2 MACROH2A1 CARNS1 ITPKC RUSC1 CHST11 GPT MLC1 KRTAP3-1 CDH22 WNT3A KCNQ4 IARS2 CSNK1D RAB11FIP4 CSNK1A1 CNP WNT5A CYB5A TBKBP1 STX16 TRAPPC12 ATG2A DUSP15 GATD1 SLC16A3 CABLES2 PCDHA9 CCDC9B ALG12 NPC1L1 RNF152 GLP1R IL9R RIN1 ZNRF3 SCARF2 BCL7B SIPA1 CCND2 CUL4A MACROD1 EBF3 DEF8 MYH9 AZGP1 ARHGAP26 FAM120B DPEP1 ALDH3B2 MAB21L4 CKAP4 CEP170B IRS1 RPS6KA1 TACC2 EGFL7 PCYOX1L SOBP STUM ACSL6 ZNF703 EXD3 PLEKHH3 CFAP157 ICOSLG SPTBN5 PALM MYO16 CUX2 DNAJB13 SLC39A4 RAB37 CHST12 NCAM1 OSBPL7 EHBP1L1 S1PR3 STAT1 SHH FUOM WSB2 TOP1MT SLC35H1 LRRC15 TRAPPC9 STX18 FCN2 GAS6 CDHR5 NOL4L AOC3 CFAP46 ACTN4 CSF2RB CACNA1S PGA5 OTOGL OGFOD3 FBN3 ATP9B CIDEC PPP1R12B MDGA1 BANP SLC25A21 SYNJ2 NEK5 BAG3 LPIN1 TNK1 PITX2 SLC38A12 ADARB2 NHERF1 DENND2B TCOF1 SEL1L3 CPTP TMEM9 GPR153 PCDHGA6 LAT2 HES4 SPTB COL4A1 PLCG2 ANXA13 TENM4 RAD9A GRB10 SLC15A1 WHRN TESK2 AGAP3 SPATA2L PLXNA2 GSDMD STK32C COL4A2 TTYH2 PPARD DPYSL4 GTF2IRD1 IRF2BP1 EPHB2 VPS13B SLC39A14 BIN2 SDK2 KCNK17 LRRC8C APOH ANKRD13B C1orf159 MOV10L1 TYK2 ATP4B PKP1 LGALS9C PHF20L1 WDR45B PACSIN1 ADAMTSL2 LYPD3 MAMDC4 LGR6 EFCC1 RRP12 ULK1 TEPSIN CRACR2B TPP2 BAIAP2 P2RX7 MYO7A PHC2 NENF GRAMD1A COL6A3 CRHR2 CAPN12 RNF32 RAB11FIP3 DNMBP SLC75A1 PHC1 DBNDD1 ZFP30 KAT5 GARIN5A GRAMD1B NAALADL1 FOXO1 OGDH CTIF DNHD1 FLT1 NAGS TMPRSS6 POLN GNPDA1 MAP4K1 SUN2 POMT1 PRDM15 TPRA1 SMAD6 APOA1 MAST2 LAMTOR1 FAM3B UBE2I PVRIG F7 ELMO3 NDOR1 CLIP2 EVPL PPP1R15A IL17REL CIMIP2A NOL10 CYB5R3 GAREM2 PCDHGA5 DENND4C PXDN FAM135B RREB1 NEU2 CEND1 CCNY TAF3 ARID5B TMEM229A ABTB2 CEACAM16 EHD1 CDK11A SLC43A2 USP31 ECE1 COX19 KLHL35 ACSF3 RANBP3 PDCD11 ARHGEF37 PAPOLB PLCD1 RGS12 PCDHGB7 EVI5L FAM234A ANKS6 ZNF467 CD151 KIF13B CYP2W1 RAC2 ABCA7 PARN HOXD4 S1PR4 ARHGAP44 SEMA4D MICALL2 ARRB1 LOXL4 AGXT FBLN1 PLEKHH1 FLYWCH2 CYTH1 PDPR SLA CASTOR2 GRIN3B MYRF CNDP2 PCBP3 ENPP7 SUN1 WWOX FOXP4 ARRB2 EFCAB6 TNS3 DMRTB1 TADA2B SFI1 LBP PGLYRP4 MMEL1 ATG9A ADAP2 PPARA PARP10 MYH14 TNS2 TTYH3 RGS10 EGLN3 SLC39A11 MED27 HDAC4 FTCD CCDC183 KIF25 ESRRA GMDS FGF8 SAP30BP TECPR1 MUC2 GPR146 FIBCD1 MIDN PRAP1 CLPTM1 ABLIM2 UBE2H EPS8L3 TMEM171 FRMD1 GAK COL25A1 ENTPD8 HSPBAP1 ELFN2 SPNS2 SHROOM3 FAM110B MVB12B HBA2 TLR6 OTUB1 PIGL RPS6KA4 TNS4 TBC1D10C SERPINB1 SACK1G ATP2C2 PSMD8 TST CFL1 ITGB2 CDPF1 PDE6A CUBN ADD1 USP2 ARHGAP27 WFIKKN2 RASL11B EEIG1 ACTR1B KCNS1 MNX1 IRF2 KBTBD11 CLSTN3 AGPAT4 CARS2 INKA2 PDLIM2 ATP6V0D1 SYT7 GALK1 GHRL CRYL1 DOCK9 PGGHG RGS20 ANGPTL2 ANXA11 PCDHA1 RNF6 ITPR3 AKNA TIMP2 JARID2 HEYL CD58 BCAR3 OSM WDR90 DNAAF8 NTRK1 PKP3 CLCC1 PPP6R2 GATA5 RAB5C NELFB PTGIS HTRA1 SHANK1 NUBP2 INPP5A RCC1L TPO CHLSN LRRC75A LCP1 BOK GATD3 N4BP3 SOWAHB TRPM2 ECHS1 DCDC2C ANKRD33 ANKRD24 ANKRD65 VPS18 MYO1C NIPAL3 SLC25A28 POLD1 PADI2 RHBDF1 NPEPL1 UBASH3A TG ENDOV CDYL SLC38A1 INPP5F ATXN2L SLC22A23 VANGL1 GTF3C5 CAMK2A LUC7L RNF17 IL17B LARP4B SACK1E RHPN1 CAVIN3 CCDC30 NUP188 SYTL1 AMBP TMEM151B TRAM2 HOXB3 RNF224 TBC1D2B SLC19A1 CLMN PVALB RUFY4 MVP LHPP SHE NTSR2 MAD1L1 SLC5A2 SSH1 PXDC1 CYTH4 TTC22 DDC TMEM125 TECPR2 ADCY1 PWP2 LMTK1 KAZN GTSE1 TBCD DNAJC30 HGFAC MAPK8IP3 RRP1B TMEM204 DNMT3L ASB3 GAA TCF7 AFDN SP6 MATN3 SH2D2A EMILIN2 SOWAHA CRELD2 GPR26 PRKN STAG3 ITPK1 PPP2R5C PRR35 MBD1 SPPL3 SLC29A1 SPIRE2 ELMO1 DHX32 CDC42BPB BCL6B RNF213 WNT11 CRISPLD2 PLEKHA7 SMG9 NAT10 AP5Z1 ABCB8 NFATC2 HSF1 ANGPT4 PLA2G12B WDR20 RASA4B CSRP1 SFT2D1 XPO4 MAP6 LCN15 MAPKAP1 SH2B1 DRC8 KCNT1 DEAF1 PHYHD1 SLC9A1 CELF6 ACACB ACBD5 IQSEC1 SYTL3 SPATC1 NEU1 GNA12 CAPN15 NAXD SDC1 APBA2 ADAM30 SMAD7 RNF216 SYNE3 PRAG1 KSR1 ATP6V1H ZC3H3 PCDH12 SLC25A45 AFAP1L1 KLF13 MROH1 SHQ1 MSI1 CTBP2 SLC35E4 DIS3L2 SHC1 ANO1 NRG2 NADSYN1 SLC6A12 BHMT2 TEX14 ASS1 NMNAT2 DMBT1 PPFIA3 PHACTR3 KIFC3 WNT7A LDLRAD1 KIAA0513 PCDHAC2 ANK3 ZDHHC7 CD200 COPS3 WDR5 PTGER1 SNRK TMEM139 BIN1 KCTD5 NAP1L4 TDRD6 CARD14 ADARB1 TSC2 MGAT5B UBE2D4 GAL3ST3 KCNK5 TBX3 SLC45A3 C1QTNF12 HIGD1A DCAKD RPTOR DPP6 MCM3AP SEZ6L2 RADIL SLC44A2 BTBD17 LRPAP1 VWA1 SLC22A12 ZCCHC14 SPNS1 DIP2B BACE2 SORCS2 TTC38 CDK3 USP43 JADE2 CACNA1I PFKL RNF157 NEDD9 SNRNP25 SNU13 PHRF1 TUT1 PCDHGA12 TSPO NARF TMCO4 ALDH3A1 CCDC61 DGKD RALGPS1 ZBTB47 VRK3 NAPA CDKAL1 TAMALIN PLCD3 RABL6 BTBD9 PODN ZNF831 LMO1 SLC6A7 CENPV NSD2 NUMA1 NAP1L5 CDC42BPG SLC38A10 AKAP12 AGAP9 MUC6 FAM222A FKBP6 RAP1GAP2 FHDC1 KDM8 MYBPC3 CD33 LFNG LTBP3 TDRD9 PGAP6 CHST2 MAB21L2 TRPV5 SPI1 TUBGCP3 GTF3C1 SLC27A6 FASN GSE1 PEPD CHKA ADAMTS13 PTTG1IP SLC3A2 RUNDC1 THBD PPP6R1 PCDHGC5 ARSG PCDHGB4 COL5A1 RARA IGF2BP1 EPHA2 SYDE1 CORO7 CDC73 SLC25A29 VIPR2 CX3CL1 SIRAL2 PDGFA CARD10 CHMP1A TBC1D14 PKD1 MYBBP1A SH2B3 MAB21L3 XPC TTLL10 HHIPL2 IFFO1 DGAT1 CACNA1G ARAP1 ZMIZ1 MKI67 PARVB GSDME ERMAP FZD5 TP73 MMP14 CXXC5 RAB40B FBRSL1 AFAP1L2 ARHGAP9 WDR86 TRAF2 ZNF697 BCAS4 HLX HTRA3 DLEU7 NOL3 PPP1R3D ENO1 LDLRAD3 PLCH2 PTGIR ZBTB48 ZC3H12D PTPRN MN1 PFKFB3 PRR22 GAS7 MCF2L ELFN1 SLC5A6 WDR25 MYH7B CDCA4 ZBED3 COL6A2 LAMP1 NPC1 IRGC SMAP2 PIDD1 NUDCD3 SLC25A25 SLC25A15 TRIOBP SLC33A1 KIF1A SCARA3 PRKCZ SDK1 IL17D PRR5 COBL LRRC27 PCDHB5 NCKAP5L KIAA1549 C8G MYO1G UBALD1 ANKFY1 KRT35 NRXN1 ZNF274 CDX1 EML3 MPP3 GRHL1 NCF4 OLFML1 PKDREJ TNIP2 PRR18 CLDN23 CDH15 RAPGEF1 FBXO41 RPS6KA2 FAAH KIAA1217 IGFALS KIF26B POLR3E RBM33 SPATA18 GPS2 CYSTM1 METTL22 MSANTD1 MAGEL2 ACO2 PLEKHG3

Column: 12864_2014_6393_MOESM1_ESM.xlsx-Table_S4-Unnamed_35
Caption: with infant formula for four days following the rearing and feeding protocol specified previously [**1**]  Additional file 1: This file contains Table S1-S8. (XLSX 1 MB)
Genes (396): TRAF7 NOP14 LSM14B NADSYN1 AGXT SNED1 SLC5A2 DBH TRIM66 TNS4 CD33 ADAMTS13 NECTIN2 CHADL DUSP15 OSM ADARB2 RAPGEF1 ZNF839 EMC10 TMEM86B DCUN1D2 TDRD6 FAM13C DDAH1 EPB41L2 F7 NNAT TECPR2 COLEC11 NPTX2 SNU13 CAPN1 KCNH3 CDH23 HOXD3 SHROOM1 BORA DCDC2C SETD3 PTGDR2 BMPER TTLL10 OLFM1 GSE1 BAIAP3 PRR5 LACTBL1 SAMD4A PDE10A ABCA4 TCOF1 HAND2 PIGL SLC22A11 GPER1 GALNT10 FNBP1 NOXA1 TBC1D14 GRM4 SLC44A2 TGFBR3 MGRN1 P3H1 CLEC14A NGEF ACOX3 FOXP4 ANKRD11 EFCAB6 RIN3 SLC22A23 ITGA2B GJD4 PLPPR5 SULF1 RHPN1 LZTS1 AFAP1L1 TBCD TNRC18 RAB22A NFKBIB BCAM COL4A2 CLPB SARDH NT5M KLHL25 KLHL3 HTT CREBBP SEMA4D DEF8 ABLIM3 SEMA5A MED27 FTCD FAM20A TTLL1 SLC39A4 PPP1R16B NELFCD CNIH3 CCKBR BHLHA9 SGCE FAM110B ST3GAL1 CNOT3 GATA5 LGR6 OGDH KLHL29 CDH4 RALGPS1 AP2A2 ST18 POMT1 NRXN1 AGPAT2 SOBP RAB11FIP3 ZFTRAF1 ZNF438 SOD2 CFAP74 ZNF750 PLEKHD1 PPP2R5C VWA1 BAIAP2L2 DMRTB1 APBA2 HTRA1 ZFP30 KPNA7 NCF4 KCNT1 HDAC4 TMPRSS3 RBM38 CWF19L2 INTS1 PARP10 SUN1 EHBP1L1 TGFBI SMARCA2 TRPM2 PARP4 LDHD CHRM1 ASB10 PRRX2 PTGER1 ADARB1 GRB10 SACK1G MSI1 SPI1 POP7 DSP TIMP2 LRRC8C PPP2R1B SPINK9 TRAPPC9 PCDH12 SPTB EIPR1 KBTBD11 DISP3 WDR20 LTB4R C1QL2 GMDS FAM50B COL4A1 LCOR TDRD9 KNDC1 PDE6A WWOX SPRY4 AXIN1 ADCY5 MSRA TBC1D22A GBX1 ECI2 COL6A2 KIF25 HIP1R PIKFYVE NSD2 PXDN GTF3C1 HTR4 ERMAP FGF9 ANK1 ADCY2 GFI1 JADE2 MVB12B RCCD1 RADIL FAM187A PRKCZ ENDOV SYBU SLC45A4 NELFA LIMD2 ASS1 TPCN2 EPS8L1 CACNA1S SLX9 SACK1F TNS3 NAP1L4 ELF3 NBEAL2 LIN54 NCF1 TBX15 SLC23A1 DISP2 EBF3 LTB4R2 CYP46A1 TCF7 SYT17 RAVER1 SPATA18 FARP1 KCND2 SLC8A2 ADCY1 RPL7A CD93 RREB1 PPP1R12B MYH3 MN1 TAF3 MICALL2 VAV2 CCDC61 CHMP3 PRDM16 ANKRD54 COX17 CATSPERG SCUBE1 INPP5A NHERF2 SLC25A48 CEP104 ARFGAP3 INSIG1 CLCA1 PCBP3 MAD1L1 CCDC88C RBM33 ZBTB49 WDR5 ADAP2 LHFPL2 TUB ZNF467 AKT1S1 DHX34 TTC7B MAST1 UBAC2 PAPLN SLC12A7 SDK1 ACSF3 KIFC3 CTC1 PRKN IGFALS ATXN10 EZH2 CYB5D2 FADS3 GPR146 HSF1 BCL11B AP5Z1 C1QTNF12 SH3TC1 PMEPA1 IL17B PDGFRB ICOSLG FAM135B MAPT AGAP9 RAB20 MACROD1 MAN2B2 GRK1 ITIH2 SLC38A10 GDPD1 STING1 ESYT2 RUNX1 TRIM46 TENT5C FLI1 PRPH NUP62 CDK5R1 TMEM160 UQCRFS1 CYGB TAF4 LIG1 DNAH2 DNMBP IRS1 GIPC2 RAPGEF5 GOLGA3 SCD5 MAP4 PEPD LAMP1 DCAKD CCDC57 TRAM2 TSPAN4 USP43 ARHGAP26 TG PRRC2B SPRED3 CRTC2 FADS2 MYO1D PPARGC1B EXD3 FNDC1 PXDC1 PRSS33 RIPK4 NUGGC CLIC5 SCLY DUSP29 GMPR MAN2A2 MDH2 FARS2 CLCA2 GFOD1 DRD2 NEURL1 CIITA ABLIM2 ZC3H12D HPS4 DNER CAMK1D AGPAT4 ZPBP CDH22 SH3GLB2 CHD3 TSPEAR PARVG SEPTIN9 CLMN TNFRSF10D UVRAG PLEKHG3 ZCCHC14 MICOS10 TSKU SMG6 CAMSAP1 TRAP1 SORBS3 VPS41 VANGL1 ADAMTSL2 EVPL CACNA1I

Column: 12864_2014_6393_MOESM1_ESM.xlsx-Table_S5-Unnamed_3; 12864_2014_6393_MOESM1_ESM.xlsx-Table_S5-Unnamed_5
Caption: with infant formula for four days following the rearing and feeding protocol specified previously [**1**]  Additional file 1: This file contains Table S1-S8. (XLSX 1 MB)
Genes (49): FSCN2 DNAJC30 ENG DPYSL4 SDK1 ZBED3 NGB PARVB PTGER1 COX17 UQCRFS1 CDH22 RGS12 TNS3 FUT2 ATXN1 SYCP3 BCAR1 SLC9A8 PCBP3 LTB4R2 KCNK17 C8G NNAT TWIST2 ADAM30 NDUFA13 NCF1 GFRA1 PRPH HAS1 CDK5R1 CD200 F7 COLEC11 GRIN2C SLC22A4 NTN3 B3GALT6 MEST THBS2 TUBB1 ATP4B CCKBR MAB21L1 SLC67A1 APOB CRHR2 CHST12

Column: 12864_2014_6393_MOESM1_ESM.xlsx-Table_S6-Unnamed_1; 12864_2014_6393_MOESM1_ESM.xlsx-Table_S6-Unnamed_10
Caption: with infant formula for four days following the rearing and feeding protocol specified previously [**1**]  Additional file 1: This file contains Table S1-S8. (XLSX 1 MB)
Genes (37): FAM222A DLEU7 KCNS1 MDH2 UQCRFS1 FBXO41 XKR8 DEGS2 CEND1 ELMO3 MAB21L2 RAB11FIP3 TOP1MT MEST PCDHA1 CIMAP2 WDR25 ZPBP GPR146 FAM110B TRMU RD3L TEKT5 NNAT FOXP4 DIS3L2 ADAM30 COLEC11 CDH22 KLF17 SLC75A1 KLHL35 BHMT2 CYP2W1 CDX1 PCDHGA5 COX17

Column: 12864_2014_6393_MOESM1_ESM.xlsx-Table_S7-Unnamed_10
Caption: with infant formula for four days following the rearing and feeding protocol specified previously [**1**]  Additional file 1: This file contains Table S1-S8. (XLSX 1 MB)
Genes (34): MAB21L2 XKR8 PCDHA1 MEST TOP1MT KLF17 ADAM30 CDX1 ELMO3 KLHL35 RD3L CEND1 TRMU NNAT TEKT5 CDH22 UQCRFS1 CYP2W1 KCNS1 ZPBP GPR146 CIMAP2 PCDHGA5 RAB11FIP3 FAM110B DEGS2 DLEU7 FBXO41 FOXP4 BHMT2 MDH2 WDR25 SLC75A1 COX17

Column: 12864_2014_6393_MOESM1_ESM.xlsx-Table_S8-Unnamed_1
Caption: with infant formula for four days following the rearing and feeding protocol specified previously [**1**]  Additional file 1: This file contains Table S1-S8. (XLSX 1 MB)
Genes (36): MAB21L2 MDH2 GPR146 ZPBP KLF17 FBXO41 TEKT5 TOP1MT PCDHA1 DIS3L2 XKR8 ELMO3 CEND1 CYP2W1 UQCRFS1 ADAM30 FAM110B DEGS2 TRMU RAB11FIP3 DLEU7 COLEC11 PCDHGA5 NNAT CDX1 KLHL35 FOXP4 KCNS1 SLC75A1 WDR25 COX17 CIMAP2 RD3L BHMT2 MEST FAM222A
